Paper: PMC12081709
Source: Rummagene, which extracts columns of genes from supplementary tables. Genes are given as human symbols even where the study used another organism, and not in the table's order.

Column: 41525_2025_Article_494.nxml-Table_1-Gene
Genes (17): RARA, SUFU, TRAF7, SMO, KLF4, TNRC6A, SMARCB1, FAT3, AKT1, NF2, TP53, TERT, FNDC3B, CDKN2A, SMARCE1, BMPR1A, EXTL3

Column: 41525_2025_494_MOESM1_ESM.pdf-3-Unnamed_0
Genes (12): NF2, TNRC6A, EXTL3, TRAF7, RARA, RAB44, AKT1, CSMD3, RECQL4, BMPR1A, FAT3, FNDC3B

Column: 41525_2025_494_MOESM2_ESM.xlsx-Sheet1-Gene
Genes (18): RAB44, RECQL4, AKT1, TRAF7, RARA, SUFU, SMARCB1, TERT, SMO, TNRC6A, EXTL3, NF2, SMARCE1, CSMD3, KLF4, TP53, FAT3, CDKN2A

Column: 41525_2025_494_MOESM3_ESM.xlsx-Sheet1-Unnamed_11
Genes (15): LARGE1, OPRK1, LHX2, FBLN7, TBX18, ZNF428, ASIC3, CLEC18C, MBNL1, CALCA, SMIM24, NDE1, H2AC15, FATE1, RNF4
